Gene lists read by software from the paper's tables and supplementary files (Rummagene). Names were converted to human gene symbols, whatever the organism studied; row order is not kept.

Genes (34): AZU1, CCL19, CD40LG, CLEC7A, CXCL10, FGF8, HMGB1, IL10, IL10RB, IL17A, IL1A, IL1B, IL34, IL5, IL6, MMP1, MMP10, MMP12, MMP13, MMP14, MMP16, MMP17, MMP2, MMP3, MMP7, MMP8, MMP9, PRKCZ, PTGS2, RPS6KA5, S100A9, SIGLEC1, TBK1, TNF
Column: nutrients-14-03540.nxml--Unnamed_0
Caption: (MMPs) MMP1, MMP2, MMP3, MMP7, MMP8, MMP9, MMP10, MMP12, MMP13, MMP14, MMP16 and MMP17 (**Table 2**)  Inflammatory protein levels in non-obese non-insulin resistant PCOS subjects and BMI-matched controlsIL5AZU1RPS6KA5CD40LGHMGB1IL34CXCL10S100A9CCL19SIGLEC1TBK1CLEC7APRKCZIL1BIL10RBPTGS2FGF8IL1AIL6IL10IL12IFN-gTNF-aIL17MMP9MMP3MMP7MMP17MMP2MMP12MMP1MMP13MMP14MMP16MMP10MMP8

Paper: PMC9459875
